Paper: PMC4674859
Gene lists read by software from the paper's tables and supplementary files (Rummagene). Names were converted to human gene symbols, whatever the organism studied; row order is not kept.

Column: 1752-0509-9-S6-S5.nxml--MERGE-PW_genes
Caption: the top 10 gene nodes with the highest degrees of both networks in Table **8**  Top 10 gene nodes with the highest connectivitySymbolAKT1RETMAPK1HRASMYCMAPK3STAT3TP53EGFCCND1
Genes (10): BRAF, MAPK1, VEGFA, TP53, CCND1, STAT3, RET, PTCH1, AKT1, EGF

Column: 1752-0509-9-S6-S5.nxml--Unnamed_5
Caption: the top 10 gene nodes with the highest degrees of both networks in Table **8**  Top 10 gene nodes with the highest connectivitySymbolAKT1RETMAPK1HRASMYCMAPK3STAT3TP53EGFCCND1
Genes (10): CCND1, MYC, RET, TP53, HRAS, MAPK3, MAPK1, EGF, STAT3, AKT1
